Gene lists read by software from the paper's tables and supplementary files (Rummagene). Names were converted to human gene symbols, whatever the organism studied; row order is not kept.

Genes (13): BDNF CNR1 DRD2 DRD4 HERPUD1 LEP NPPA NR3C1 OXTR POMC SLC6A3 SLC6A4 SNCA
Column: fpsyt-10-00197.nxml--Gene
Caption: investigating genome wide differences in DNA methylation levels with conflicting results [overview given in **Table 1**]  Overview of DNA methylation studies in anorexia/bulimia nervosaSNCAANPBDNFCNR1DATDRD2DRD4HERPH19LEPNR3C1OXTRPOMCSERTVasopressinGENOME-WIDE STUDIESInverse assay with methylation (non-)sensitive restriction endonucleasesLINE1 sequencesInverse assay with methylation (non-) sensitive restriction endonucleases450 K Illumina bead arrays

Paper: PMC6470249
